Paper: PMC1847699 (part 1 of 2)
Source: Rummagene, which extracts columns of genes from supplementary tables. Genes are given as human symbols even where the study used another organism, and not in the table's order.

Column: pcbi.0030063.st003.xls-With_GO_filtering-Unnamed_1
Caption: Applying these rules, we found 440 genes that meet our criteria (see **Table S3**)  Predicted MYC Targets(232 KB XLS)  Click here for additional data file
Genes (448): AARS1, AASDHPPT, ABCE1, ACLY, ACTR2, ACTR3, AFG3L2, AGO2, AHCY, AHCYL1, AHSA1, AIMP2, ALDOA, AMD1, ANAPC5, APEX1, ASNS, ATF3, ATF5, ATIC, ATP1A3, ATP2A2, ATP2C1, ATR, AUH, AZIN1, BAG2, BAX, BCS1L, BNIP3, BNIP3L, BRCA1, BRCA2, BTG3, BUB1, BUB3, CAD, CANX, CCND1, CCNE1, CCNE2, CCNF, CCNG1, CCNI, CCT2, CCT5, CD164, CDC123, CDC25A, CDC45, CDC7, CDK2AP1, CDK4, CDK5, CDK7, CDKN1B, CDKN2A, CDV3, CENPE, CHAF1A, CIRBP, CIT, CKS2, CLDN7, CLK1, CLTC, COMT, CPSF1, CREG1, CSE1L, CSTF2, CTBP1, CTH, CTPS1, CTSC, CUL1, DARS1, DCK, DDX1, DDX10, DDX17, DDX21, DDX39A, DDX3X, DDX3Y, DEK, DHODH, DHX15, DICER1, DKC1, DNAJA1, DNAJB6, DNAJB9, DNAJC9, DNMT1, DNPH1, DR1, DTYMK, DUSP1, DUSP6, DUT, E2F3, EEF1A1, EEF1A2, EEF1B2, EEF1D, EEF1E1, EEF1G, EEF2, EIF1AX, EIF2S3, EIF3B, EIF3C, EIF3E, EIF3G, EIF3K, EIF4A1, EIF4A3, EIF4B, EIF4E, EIF4G1, EIF4H, EIF5, ENO1, ENTPD6, ERBB3, ERF, ERP29, ETF1, EXOSC7, EZR, FARSA, FASN, FBL, FDFT1, FEN1, FKBP1A, FKBP2, FKBP4, FKBP5, FTH1, FTL, FUS, FXN, G3BP1, G3BP2, GADD45A, GRSF1, GSPT1, GTF3A, GUK1, H2AX, HCCS, HDGF, HDLBP, HERPUD1, HMG20B, HMGB2, HNRNPA0, HNRNPA1, HNRNPC, HNRNPH1, HNRNPH3, HNRNPK, HNRNPR, HNRNPU, HPRT1, HRAS, HSF2, HSP90AA1, HSP90AB1, HSPA1A, HSPA4, HSPA5, HSPA8, HSPA9, HSPD1, HSPE1, HTATIP2, HTATSF1, HYOU1, IARS1, ID3, IDI1, IGF1R, IGFBP4, IGFBP6, IMPA2, IMPDH2, ING1, INSIG1, IRAK1, IRF1, ITGB1, JUNB, KHDRBS1, KHSRP, KIF11, KIF23, KIF2C, KLF10, KRAS, LARP4, LMNA, LMNB1, LRPAP1, LRPPRC, MAD2L1, MAGOH, MAP3K4, MAP3K5, MAP4, MAPK6, MAPRE1, MAPRE2, MAT2A, MAZ, MCM2, MCM4, MCM6, MCM7, MDN1, MECP2, METTL3, MIA2, MIF, MKI67, MPHOSPH6, MRPL12, MRPL23, MRPL3, MRPL33, MRPS11, MRPS18B, MRPS6, MSH2, MTHFD1, MTHFD2, MTHFS, MTREX, MXI1, MYB, MYC, NAE1, NAP1L4, NBN, NDC80, NDUFAF1, NFIL3, NFKBIA, NME2, NME3, NME4, NOL4, NOLC1, NONO, NOP56, NPM1, NPM3, NRAS, NRDC, NUCLEOLIN, NUDC, NXF1, OAZ1, OPA1, ORC2, P4HB, PA2G4, PABPC1, PABPC4, PAICS, PAIP1, PARK7, PCBP1, PCMT1, PCNA, PDE8A, PDIA5, PDIA6, PES1, PFAS, PFDN5, PFDN6, PFKP, PGM3, PIM1, PIN1, PLK1, PLPP1, PMS1, PNN, POLA1, POLB, POLD1, PPIA, PPIB, PPID, PPIF, PPIH, PPP1CC, PPP2CA, PRDX1, PRDX3, PRIM1, PRKCQ, PRPSAP1, PSMD2, PSMD8, PTBP1, PTEN, PTGES3, PTMA, PTP4A1, PTPA, PURA, PYCR1, RAD51AP1, RALY, RAN, RARS1, RBBP4, RBL2, RBM14, RBM3, RBM39, RBM4, RBMS1, RBMX, RELA, REV3L, RFK, RGS2, RHOB, RNASEH1, RNASEH2A, RO60, RPL10, RPL10A, RPL13, RPL17, RPL19, RPL21, RPL22, RPL23, RPL23A, RPL28, RPL30, RPL31, RPL32, RPL35, RPL37, RPL38, RPL5, RPL6, RPL7, RPL8, RPLP0, RPLP1, RPLP2, RPS11, RPS12, RPS14, RPS15, RPS19, RPS2, RPS21, RPS23, RPS24, RPS26, RPS27A, RPS3, RPS5, RPS6, RPS8, RPS9, RRBP1, RUVBL2, S100A11, SAP18, SDCBP, SERBP1, SET, SFPQ, SGTA, SIAH2, SMARCA4, SMC3, SNRPA, SNRPA1, SNRPB, SNRPE, SRP54, SRPK1, SRRM1, SRSF1, SRSF3, SRSF6, SRSF9, SSB, SSBP1, STAG1, STAT1, SUPV3L1, SYNCRIP, TAPBP, TARS1, TBCB, TCFL5, TFDP1, TFRC, TIA1, TIAL1, TLK1, TOMM34, TRAP1, TRIM28, TSPAN3, TUBA1A, TUBA1B, TUFM, TXN, TXNL4A, TYMS, U2AF1, UAP1, UBA1, UBA3, UBE2C, UBE2N, UPF3A, URI1, UTP20, VAPA, VCL, VEGFB, VIM, WARS1, XPO1, YBX1, YBX3, YWHAQ, YY1, ZFP36L2, ZMYND11, ZNF593, ZNRD2, ZPR1

Column: pcbi.0030063.st003.xls-Without_GO_filtering-Unnamed_1
Caption: Applying these rules, we found 440 genes that meet our criteria (see **Table S3**)  Predicted MYC Targets(232 KB XLS)  Click here for additional data file
Genes (1150): AARS1, AASDHPPT, ABCC1, ABCC4, ABCE1, ACAA1, ACAA2, ACADVL, ACAT2, ACBD3, ACLY, ACOT7, ACTG1, ACTN1, ACTN4, ACTR2, ACTR3, ADAM10, ADAM17, ADAM9, ADM, ADNP, AEBP1, AFG3L2, AGL, AGO2, AHCY, AHCYL1, AHSA1, AIFM1, AIMP2, AKAP11, AKAP12, AKR1B1, AKT1, ALDH3A2, ALDH5A1, ALDOA, AMD1, ANAPC5, ANP32A, ANP32B, ANP32E, ANXA2, ANXA4, ANXA5, ANXA7, AP2M1, AP3D1, AP3S1, APEX1, AQP3, ARF1, ARF4, ARF6, ARFGEF1, ARHGDIA, ARHGEF7, ARL1, ARL4C, ARPC2, ASNS, ATF3, ATF4, ATF5, ATIC, ATP1A3, ATP2A2, ATP2C1, ATP5F1A, ATP5F1C, ATP5MC1, ATP6V0B, ATP6V0E1, ATP6V1A, ATP6V1G1, ATR, ATXN10, ATXN2, AUH, AZIN1, B4GALT2, BABAM2, BACH1, BAG2, BANF1, BAX, BAZ1A, BBX, BCKDHB, BCL2L1, BCL2L11, BCLAF1, BCS1L, BECN1, BHLHE40, BICD2, BLOC1S1, BNIP3, BNIP3L, BPTF, BRCA1, BRCA2, BRD2, BRD3, BSG, BTF3, BTG3, BUB1, BUB3, BUD23, BYSL, CAD, CALM2, CAMK4, CAND1, CANX, CAP1, CBFB, CBX3, CBX6, CCDC6, CCDC85B, CCND1, CCNE1, CCNE2, CCNF, CCNG1, CCNI, CCT2, CCT5, CD151, CD164, CD44, CD47, CD63, CDC123, CDC25A, CDC42EP3, CDC45, CDC7, CDK2AP1, CDK4, CDK5, CDK7, CDKN1B, CDKN2A, CDV3, CDYL, CENPA, CENPE, CFDP1, CFL1, CH25H, CHAF1A, CHD4, CHSY1, CHUK, CIB1, CIRBP, CIT, CITED2, CKAP4, CKS2, CLDN7, CLINT1, CLK1, CLPP, CLTC, CNBP, CNIH1, CNPY2, COASY, COMT, COPS3, COX4I1, COX5A, COX5B, COX6A1, COX6C, COX7A2L, CPD, CPSF1, CRADD, CREB3L2, CREG1, CREM, CS, CSE1L, CSNK1A1, CSNK1D, CSNK2B, CSRP1, CSTB, CSTF2, CTBP1, CTH, CTPS1, CTSC, CTSD, CTTN, CUL1, CUX1, CXADR, CXCR4, CYB5A, CYCS, CYP51A1, CYTH1, DAP, DAP3, DARS1, DCK, DDB1, DDOST, DDX1, DDX10, DDX17, DDX21, DDX39A, DDX3X, DDX3Y, DEK, DENND4A, DESI2, DFFA, DGKZ, DHCR7, DHODH, DHRS3, DHX15, DIAPH1, DICER1, DKC1, DLAT, DLD, DNAJA1, DNAJB6, DNAJB9, DNAJC9, DNM1L, DNMT1, DNPH1, DPYD, DPYSL2, DR1, DSG2, DTYMK, DUSP1, DUSP14, DUSP2, DUSP3, DUSP5, DUSP6, DUT, DYNC1I2, DYNLL1, DYNLT3, E2F3, EBAG9, EBP, ECI1, EDRF1, EED, EEF1A1, EEF1A2, EEF1B2, EEF1D, EEF1E1, EEF1G, EEF2, EFNA1, EFNB2, EGR2, EGR3, EI24, EIF1AX, EIF2S3, EIF3B, EIF3C, EIF3E, EIF3G, EIF3K, EIF4A1, EIF4A3, EIF4B, EIF4E, EIF4G1, EIF4H, EIF5, ELOB, ELOC, ELOVL5, EMC2, ENO1, ENOSF1, ENTPD6, EPHB3, ERBB3, ERF, ERGIC3, ERP29, ESD, ETF1, ETFB, ETS2, EXOSC2, EXOSC7, EZR, F2RL1, FABP5, FAM120A, FAM216A, FANCL, FARSA, FAS, FASN, FBL, FBP1, FBXO9, FCGRT, FDFT1, FEN1, FERMT2, FIBP, FKBP1A, FKBP2, FKBP4, FKBP5, FLNA, FNTA, FOXJ3, FOXN3, FOXO1, FOXO3, FPGT, FTH1, FTL, FUBP1, FUS, FXN, G3BP1, G3BP2, GABARAP, GABARAPL2, GADD45A, GADD45B, GALC, GANAB, GAPDH, GATD3, GCH1, GCHFR, GCSH, GDE1, GFPT1, GGCT, GK, GLUL, GMFB, GNAQ, GNAS, GNB1, GNPDA1, GOSR1, GOT2, GPD1L, GPI, GPX1, GPX7, GRHPR, GRSF1, GSE1, GSPT1, GSTO1, GTF2B, GTF3A, GTSE1, GUK1, GUSB, GYG1, H1-0, H1-10, H1-2, H2AC18, H2AC6, H2AX, H2AZ1, H2AZ2, H3-3A, HACD2, HADH, HAT1, HCCS, HDAC2, HDDC2, HDGF, HDLBP, HEBP2, HERPUD1, HES1, HLA-G, HMBS, HMG20B, HMGA1, HMGB2, HMGN4, HMMR, HNRNPA0, HNRNPA1, HNRNPC, HNRNPH1, HNRNPH3, HNRNPK, HNRNPR, HNRNPU, HPN, HPRT1, HRAS, HS2ST1, HSD17B10, HSD17B8, HSF2, HSP90AA1, HSP90AB1, HSPA1A, HSPA4, HSPA5, HSPA8, HSPA9, HSPD1, HSPE1, HSPG2, HTATIP2, HTATSF1, HYOU1, IARS1, ICAM1, ID1, ID3, IDH1, IDI1, IDS, IER2, IER3, IFITM3, IFNGR1, IFNGR2, IFRD1, IGF1R, IGFBP4, IGFBP6, IL4R, IL6ST, ILF2, ILF3, ILK, IMMT, IMP4, IMPA2, IMPDH2, ING1, INSIG1, IPO7, IRAK1, IRF1, IRF4, IRS1, ISCA1, ISCU, ITGA6, ITGB1, ITM2B, ITPR3, ITSN2, JTB, JUN, JUNB, JUND, KAT2A, KCNAB2, KCTD20, KDELR2, KDM1A, KHDRBS1, KHSRP, KIF11, KIF22, KIF23, KIF2C, KIFBP, KLC1, KLF10, KLF9, KRAS, KRT18, LAMP1, LANCL1, LAPTM4A, LAPTM4B, LARP4, LASP1, LBR, LDHA, LEF1, LEPROTL1, LMNA, LMNB1, LRP8, LRPAP1, LRPPRC, LRRFIP1, LSM14A, LSR, LTA4H, LUC7L3, LYPLA1, MAD2L1, MAEA, MAGOH, MAK16, MALT1, MAOA, MAP3K4, MAP3K5, MAP4, MAPK1IP1L, MAPK6, MAPKAPK5, MAPRE1, MAPRE2, MAT2A, MAZ, MBD2, MBNL1, MCFD2, MCM2, MCM4, MCM6, MCM7, MDN1, ME2, MECP2, MED13L, MEST, METTL3, MGMT, MGRN1, MIA2, MICAL2, MICB, MICU2, MIF, MKI67, MLEC, MOAP1, MORF4L2, MPC2, MPG, MPHOSPH6, MPST, MRFAP1L1, MRPL12, MRPL23, MRPL3, MRPL33, MRPL40, MRPL58, MRPS11, MRPS18B, MRPS31, MRPS6, MSH2, MSMO1, MT1E, MT1F, MT1H, MTDH, MTHFD1, MTHFD2, MTHFS, MTMR3, MTMR4, MTREX, MXI1, MYB, MYC, MYH10, MYO5A, NAA10, NAAA, NADK, NAE1, NAMPT, NAP1L4, NASP, NBN, NCKAP1, NCOA2, NDC80, NDRG1, NDUFA1, NDUFA2, NDUFA5, NDUFAF1, NDUFB5, NDUFB7, NDUFB8, NDUFS3, NDUFS6, NDUFS8, NFATC3, NFE2L1, NFE2L3, NFIL3, NFKB1, NFKB2, NFKBIA, NHERF1, NHP2, NME2, NME3, NME4, NMT1, NOL4, NOLC1, NONO, NOP56, NOTCH3, NPC1, NPM1, NPM3, NPTN, NR2F6, NR4A1, NR4A2, NR4A3, NRAS, NRDC, NSA2, NSL1, NUCB2, NUCLEOLIN, NUDC, NUP153, NUP155, NUP210, NUTF2, NXF1, OAT, OAZ1, OGT, OPA1, ORC2, OS9, OXCT1, P4HA1, P4HB, PA2G4, PABPC1, PABPC4, PAICS, PAIP1, PANK3, PARK7, PAWR, PBX3, PCBP1, PCCB, PCMT1, PCNA, PDE8A, PDHX, PDIA4, PDIA5, PDIA6, PDK1, PER2, PES1, PEX3, PEX5, PFAS, PFDN5, PFDN6, PFKP, PFN1, PGAM1, PGM3, PGRMC1, PGRMC2, PHF8, PHKB, PHLDA2, PHLPP1, PICALM, PIK3R3, PIM1, PIN1, PITPNB, PITRM1, PKIG, PLEKHB2, PLK1, PLP2, PLPP1, PLTP, PLXNC1, PMS1, PNN, POLA1, POLB, POLD1, POLR1C, POLR2E, POLR2H, POLR3G, POP7, PPIA, PPIB, PPID, PPIF, PPIH, PPP1CC, PPP1R12B, PPP1R2, PPP1R7, PPP2CA, PPP5C, PPT1, PQBP1, PRDX1, PRDX2, PRDX3, PRIM1, PRKAR2B, PRKCD, PRKCI, PRKCQ, PRMT1, PRMT2, PRPF4, PRPSAP1, PRR3, PRRC2C, PRSS23, PSMA3, PSMA4, PSMA5, PSMB10, PSMB3, PSMB4, PSMB7, PSMB8, PSMB9, PSMC2, PSMC4, PSMC5, PSMD2, PSMD8, PSMD9, PSME1, PSMG1, PTBP1, PTDSS1, PTEN, PTGER4, PTGES3, PTMA, PTOV1, PTP4A1, PTP4A2, PTPA, PTPN11, PTPN12, PTPN2, PTPRK, PTTG1IP, PUDP, PUF60, PURA, PWP2, PYCR1, PYGB, R3HDM1, RAB11A, RAB1A, RAB27A, RAB2A, RAB31, RAB9A, RABAC1, RABEPK, RABGAP1, RACK1, RAD23A, RAD51AP1, RAD51C, RALA, RALY, RAN, RANBP1, RANGAP1, RAP1GDS1, RARS1, RASA1, RASGRP2, RBBP4, RBL2, RBM14, RBM3, RBM39, RBM4, RBMS1, RBMX, RBP1, RBPJ, RCAN1, RCHY1, RCN2, RELA, REV3L, RFK, RGL2, RGS16, RGS2, RHEB, RHOB, RNASEH1, RNASEH2A, RNF13, RNF44, RNF6, RO60, RPA1, RPIA, RPL10, RPL10A, RPL13, RPL17, RPL19, RPL21, RPL22, RPL23, RPL23A, RPL28, RPL30, RPL31, RPL32, RPL35, RPL37, RPL38, RPL5, RPL6, RPL7, RPL8, RPLP0, RPLP1, RPLP2, RPS11, RPS12, RPS14, RPS15, RPS19, RPS2, RPS21, RPS23, RPS24, RPS26, RPS27A, RPS3, RPS5, RPS6, RPS8, RPS9, RRAGA, RRBP1, RRP12, RRS1, RSRP1, RTCB, RTL8C, RTN4, RUNX1, RUVBL1, RUVBL2, RXYLT1, S100A10, S100A11, SAP18, SAR1A, SATB2, SC5D, SCP2, SCRN1, SDCBP, SDHA, SDHB, SDHC, SEC13, SEC23IP, SEC61B, SEC62, SELENOW, SEPHS2, SERBP1, SERPINB1, SET, SF3A3, SFPQ, SFXN3, SGCE, SGTA, SH2B3, SH3BGR, SH3BP5, SIAH2, SIGMAR1, SIVA1, SKAP2, SLBP, SLC16A1, SLC16A3, SLC16A6, SLC1A4, SLC1A5, SLC20A1, SLC25A1, SLC25A13, SLC25A36, SLC25A4, SLC25A5, SLC25A6, SLC27A2, SLC30A9, SLC35A1, SLC35A3, SLC39A7, SLC39A8, SLC3A2, SLC7A1, SLC7A5, SMAD1, SMAD2, SMAD5, SMAD7, SMARCA4, SMC3, SMC5, SMPD1, SMTN, SNAPC1, SNRPA, SNRPA1, SNRPB, SNRPD1, SNRPE, SNUPN, SOCS3, SOD2, SON, SORL1, SPAG7, SPCS2, SPINT2, SPOP, SQLE, SQSTM1, SRF, SRM, SRP19, SRP54, SRPK1, SRRM1, SRSF1, SRSF3, SRSF6, SRSF9, SSB, SSBP1, SSR1, SSR4, SSRP1, ST6GAL1, STAG1, STARD7, STAT1, STAT3, STAT6, STK39, STMN1, STOML2, STT3A, SUCLA2, SUMO2, SUMO3, SUPV3L1, SUSD6, SVIL, SYNCRIP, SYNGR2, SYNGR3, TAB2, TAF12, TAF5, TAGLN2, TALDO1, TAPBP, TARS1, TBCB, TBL2, TCEAL1, TCERG1, TCF3, TCFL5, TDG, TFAM, TFDP1, TFRC, TIA1, TIAL1, TIMM17A, TIPARP, TLK1, TM7SF2, TM9SF2, TMED10, TMED2, TMED3, TMED5, TMED7, TMED9, TMEM123, TMEM147, TMEM183A, TMEM184B, TMEM243, TMEM97, TMSB10, TMSB4X, TNFAIP3, TNFRSF10B, TOMM20, TOMM34, TOMM70, TOP1, TOPBP1, TPGS2, TPI1, TPM2, TPT1, TRAF4, TRAM1, TRAP1, TRIAP1, TRIB1, TRIM14, TRIM28, TRIM37, TRIM44, TRIP13, TSC22D1, TSPAN3, TSPO, TSPYL5, TTC3, TUBA1A, TUBA1B, TUBG1, TUFM, TXN, TXNL1, TXNL4A, TXNRD1, TYMS, U2AF1, UAP1, UBA1, UBA3, UBE2C, UBE2D2, UBE2D3, UBE2G1, UBE2K, UBE2M, UBE2N, UBE2S, UBE4A, UCHL3, UGCG, UGDH, UNC13B, UNG, UPF3A, UQCR11, UQCRC2, UQCRFS1, UQCRH, URI1, USP13, USP7, UTP18, UTP20, UTP3, UVRAG, VAMP3, VAPA, VCL, VDAC2, VDAC3, VEGFB, VGLL4, VIM, VPS26A, WARS1, WASHC4, WBP2, WDR18, WSB1, WSB2, WWP1, XPA, XPO1, YBX1, YBX3, YIF1A, YKT6, YTHDC1, YWHAB, YWHAE, YWHAH, YWHAQ, YWHAZ, YY1, ZBTB16, ZC3H15, ZFAND5, ZFP36, ZFP36L1, ZFP36L2, ZFR, ZHX2, ZMPSTE24, ZMYND11, ZNF207, ZNF24, ZNF593, ZNHIT3, ZNRD2, ZPR1, ZYX

Column: pcbi.0030063.st001.xls-BCell-Unnamed_1
Caption: in these two datasets; 403 genes were correlated with c-MYC expression in both datasets. **Table S1**  Genes Whose Expressions Are Significantly Correlated With c-MYC Expression in Dataset 1 and Dataset 2(212 KB XLS)  Click here for additional data file
Genes (1161): AARS1, AASDHPPT, ABCB1, ABCD3, ABCE1, ABI2, ACAA2, ACAT2, ACLY, ACOT13, ACSL1, ACSL3, ACTL6A, ACYP1, ADA, ADAM17, ADAM9, ADH5, ADM, ADNP, ADORA2A, AFG3L2, AGL, AGO2, AHCY, AHSA1, AIFM1, AIMP2, AK2, AKAP1, AKR1B1, ALCAM, ALDH3A2, ALDH5A1, ALG3, ALG8, AMD1, ANAPC10, ANAPC13, ANKRD46, ANKRD7, ANP32A, ANP32E, ANXA2, AP3S1, APBB2, APLP2, APOBEC3B, AQP3, ARCN1, ARHGDIA, ARL1, ARL6IP1, ARPC1A, ASCC3, ASF1A, ASNS, ATF4, ATF5, ATG12, ATIC, ATOX1, ATP13A3, ATP1A3, ATP1B3, ATP2A2, ATP5F1A, ATP5F1C, ATP5MC1, ATP5MC3, ATP5MF, ATP5MJ, ATP5PD, ATP5PF, ATP5PO, ATP6V1A, ATP6V1B2, ATXN10, AURKA, AURKB, AZIN1, B4GALT2, BAG1, BAG2, BARD1, BASP1, BAZ1A, BAZ1B, BCAS2, BCAT1, BCHE, BCKDHB, BCL2L1, BCL2L11, BCL6, BCL7A, BCLAF1, BCS1L, BDH1, BET1, BIK, BLM, BLMH, BLVRB, BMP7, BNIP3, BOLA2, BOP1, BRCA1, BRCA2, BRD8, BST2, BTG3, BUB1, BUB1B, BUB3, BUD23, BYSL, C1D, C1QBP, C6orf120, CAD, CALR, CALU, CAMK4, CAND1, CANX, CAPRIN1, CASP3, CBS, CBX3, CBX5, CBX6, CCDC6, CCDC85B, CCNA2, CCNB1, CCNB2, CCNC, CCNE1, CCNE2, CCNF, CCNG1, CCNH, CCT2, CCT3, CCT5, CCT6A, CCT7, CCT8, CD1C, CD28, CD2AP, CD33, CD38, CDC123, CDC20, CDC25A, CDC27, CDC45, CDC6, CDC7, CDK17, CDK2AP1, CDK4, CDK5, CDK7, CDKN2A, CDKN2C, CDKN3, CDR2, CDV3, CDYL, CEBPG, CEBPZ, CENPA, CENPE, CENPF, CETN3, CFDP1, CHAF1A, CHEK1, CHMP2B, CHSY1, CHUK, CIT, CITED2, CKAP4, CKAP5, CKS1B, CKS2, CLASP2, CLPP, CLTB, CLTC, CNBP, CNIH1, CNOT9, CNPY2, CNR1, COPB2, COPS2, COPS3, COPS5, COX11, COX17, COX5A, COX5B, COX7A2, COX7A2L, COX7B, CPD, CRADD, CREG1, CREM, CRYZ, CS, CSE1L, CSNK2B, CSTB, CSTF2, CTH, CTNNAL1, CTPS1, CTSC, CUL1, CUX1, CUX2, CXADR, CYB5A, CYB5B, CYC1, CYCS, CYP51A1, DAAM1, DARS1, DBI, DCK, DCTD, DDX1, DDX10, DDX18, DDX21, DDX39A, DDX3X, DEK, DENND4A, DESI1, DESI2, DFFA, DGKZ, DHCR24, DHCR7, DHFR, DHODH, DHX15, DIMT1, DKC1, DLAT, DLD, DLGAP5, DNAJA1, DNAJB1, DNAJB9, DNAJC2, DNAJC9, DNM1L, DNMT1, DPM1, DPY19L1, DR1, DRG1, DST, DSTN, DTYMK, DUSP14, DUSP2, DUT, DVL3, DYNLL1, DYNLT1, DYNLT3, DYRK3, E2F3, E2F5, EBAG9, EBNA1BP2, EBP, ECI1, EDRF1, EED, EEF1E1, EI24, EIF2B2, EIF2S1, EIF2S3, EIF3B, EIF3I, EIF3M, EIF4A1, EIF4A3, EIF4E, EIF4E2, EIF4G1, EIF5, ELOA, ELOC, ELP1, EMC2, EMG1, ENO1, ENOSF1, EPB41L2, EPRS1, ERG28, ERH, ESD, ESPL1, ESR2, ETF1, ETFA, ETS2, EXOSC2, EXOSC7, EXOSC8, EXTL2, EZH2, FABP5, FADS1, FAM216A, FARSA, FAS, FASN, FDFT1, FDPS, FEN1, FH, FKBP2, FKBP4, FKBP5, FOXM1, FPGT, FUBP1, FUS, FUT8, FXN, FYN, G3BP1, GAB1, GABARAPL1, GADD45A, GART, GBE1, GCH1, GCHFR, GCNT1, GCSH, GDE1, GET1, GFPT1, GGCT, GGH, GK, GLA, GLMN, GLO1, GMFB, GMPS, GNA13, GNL1, GNL2, GNPDA1, GOT1, GOT2, GPD1L, GPD2, GPI, GPN1, GPNMB, GPX4, GRHPR, GRSF1, GSPT1, GSTO1, GSTP1, GTF2A2, GTF2B, GTF2F2, GTF2H1, GTF3A, GTSE1, GYG1, GYPC, H2AX, H2AZ1, H2AZ2, H4C3, HADH, HAT1, HCCS, HCFC1, HDAC1, HDAC2, HDDC2, HDGF, HDLBP, HIRA, HK2, HLTF, HMBS, HMGA1, HMGB2, HMGCR, HMGCS1, HMGN3, HMGN4, HMGXB4, HMMR, HNRNPA0, HNRNPA3, HNRNPAB, HNRNPC, HNRNPH3, HNRNPR, HNRNPU, HOMER1, HPRT1, HRAS, HS2ST1, HSBP1, HSD17B10, HSD17B8, HSF2, HSP90AA1, HSP90AB1, HSPA13, HSPA4, HSPA4L, HSPA5, HSPA8, HSPA9, HSPD1, HSPE1, HTATSF1, HYOU1, IARS1, IARS2, ICAM1, ICAM2, ID1, IDH1, IDH3A, IDI1, IDS, IFNAR2, IFRD1, IFT25, IGF1R, IGLL1, ILF2, ILF3, IMMT, IMP4, IMPA1, IMPDH2, INSIG1, IPO5, IPO7, IQGAP2, IRAK1, IRF4, IRS1, ISCA1, ITGB3BP, ITPR3, JCHAIN, JMJD6, KCNK1, KCNN3, KCTD20, KDM1A, KHSRP, KIF11, KIF14, KIF22, KIF23, KIF2A, KIF2C, KIF3A, KIF3B, KIF5B, KIFAP3, KIFBP, KIFC1, KLF10, KLRK1, KPNA2, KRAS, KRT10, LAGE3, LAMC1, LAMP2, LARP1, LARP4, LARS2, LBR, LCK, LDHA, LDHB, LDLR, LEF1, LMNB1, LMNB2, LMO2, LMO3, LOXL2, LPIN1, LPXN, LRIG1, LRP8, LRPPRC, LRRC32, LRRFIP1, LSM1, LSM3, LSM4, LSM5, LSM6, LSM7, LSR, LTA, LTBP1, LTN1, LYPLA1, LYSET, MACROH2A1, MAD2L1, MAGED1, MAGOH, MAK16, MAP1B, MAP3K4, MAP4K4, MAPK6, MAPKAPK5, MAPRE1, MAPRE2, MARCKSL1, MAT2A, MAX, MAZ, MBD2, MCCC2, MCFD2, MCM2, MCM3, MCM4, MCM5, MCM6, MCM7, MDC1, MDN1, ME2, MED6, MEF2B, MEIS2, MELK, MEST, METAP2, MFAP1, MGLL, MICB, MIF, MKI67, MLEC, MLLT11, MMD, MORF4L2, MPC2, MPHOSPH6, MRE11, MRPL12, MRPL19, MRPL23, MRPL28, MRPL3, MRPL40, MRPL58, MRPS11, MRPS12, MRPS18B, MRPS31, MSH2, MSH6, MSMO1, MTA1, MTAP, MTCL1, MTCP1, MTDH, MTHFD1, MTHFD2, MTHFS, MTMR4, MTREX, MTX2, MYB, MYBL1, MYBL2, MYC, MYH10, MYL6B, MYO5A, NAA10, NAE1, NAMPT, NAP1L1, NARS1, NASP, NBN, NCAPD3, NCBP2, NCLN, NDC80, NDUFA2, NDUFA5, NDUFAB1, NDUFAF1, NDUFB1, NDUFB3, NDUFB5, NDUFC1, NDUFS1, NDUFS3, NDUFS5, NDUFS6, NDUFS8, NDUFV2, NEFM, NFE2L2, NFE2L3, NFKB2, NFYA, NGDN, NHP2, NIPSNAP2, NME1, NME2, NMT1, NNT, NOAZFP, NOL4, NOLC1, NOP14, NOP16, NOP56, NPM3, NR2F6, NRAS, NSD2, NSL1, NUCB2, NUDT1, NUDT21, NUP133, NUP153, NUP155, NUP160, NUP205, NUP93, NUTF2, NXT2, OAT, ODC1, OIP5, OPA1, ORC2, ORC5, OTUD4, OXCT1, P4HA1, P4HB, PA2G4, PABPC4, PAICS, PAIP1, PAK2, PANK3, PAQR3, PARG, PARP1, PARP2, PAWR, PCCB, PCLAF, PCMT1, PCNA, PDAP1, PDCD2, PDE8A, PDHX, PDIA3, PDIA6, PDK1, PDLIM3, PDXK, PDZRN3, PEG10, PES1, PEX1, PEX2, PEX3, PEX5, PFAS, PFDN6, PFKM, PFKP, PGD, PGK1, PGM1, PGM3, PGRMC1, PHGDH, PHLPP1, PIAS2, PICALM, PIEZO1, PIGF, PIK3CG, PIK3R3, PITPNB, PITX1, PKP4, PLAGL2, PLEKHB2, PLK1, PLK4, PMS1, PNN, POLA1, POLA2, POLB, POLD1, POLD2, POLE3, POLR1C, POLR1F, POLR2D, POLR2F, POLR2H, POLR2I, POLR2L, POLR3G, POP5, POP7, PPAT, PPID, PPIF, PPIH, PPM1A, PPP1R2, PPP2CA, PPP2CB, PPP2R1B, PPP2R5C, PPP3CB, PPP5C, PPT1, PQBP1, PRDX1, PRDX2, PRDX3, PRDX4, PRDX6, PREPL, PRIM1, PRIM2, PRKAR2B, PRKCA, PRKCI, PRKCQ, PRKD3, PRKDC, PRMT1, PRPF4, PRPF40A, PRPS2, PRR3, PSMA2, PSMA3, PSMA4, PSMA5, PSMA6, PSMB1, PSMB2, PSMB3, PSMB4, PSMB5, PSMB6, PSMB7, PSMC1, PSMC2, PSMC3, PSMC4, PSMC6, PSMD1, PSMD11, PSMD12, PSMD14, PSMD2, PSMD3, PSMD8, PSMD9, PSME2, PSMG1, PSPH, PTEN, PTGES3, PTP4A1, PTPN11, PTS, PTTG1, PUDP, PUM3, PWP2, PYCR1, QKI, QPCT, R3HDM1, RAB11A, RAB1A, RAB21, RAB27A, RABAC1, RABEPK, RABGGTB, RAC1, RAD1, RAD21, RAD51AP1, RAD51C, RAD54L, RALA, RALBP1, RANBP1, RAP1A, RAP1GDS1, RAPGEF2, RAPGEF5, RARS1, RB1, RBBP4, RBFOX2, RBM14, RBMX, RBPJ, RCC1, RCHY1, RCN1, RCN2, RCOR1, RER1, REV3L, RFC2, RFC3, RFC4, RFC5, RFK, RGS13, RGS16, RHEB, RIDA, RIF1, RIMS3, RLN2, RNASEH1, RNASEH2A, RPA1, RPA3, RPIA, RPN1, RPN2, RPP30, RPP40, RPS15A, RPS26, RRM1, RRM2, RRP12, RRP1B, RRP7A, RRS1, RTCA, RUNX1T1, RUVBL1, RUVBL2, RXYLT1, SACM1L, SAMHD1, SAMM50, SAP30, SAR1A, SATB2, SC5D, SCD, SCML2, SDHB, SDHD, SEC13, SEC23A, SEC23IP, SEC24A, SEC24D, SEC61B, SEC61G, SEC63, SEL1L, SEPHS2, SERBP1, SERP1, SF3A1, SFPQ, SGCE, SIGMAR1, SIVA1, SKIC3, SLBP, SLC16A1, SLC16A6, SLC1A4, SLC1A5, SLC20A1, SLC25A1, SLC25A13, SLC25A4, SLC25A5, SLC29A1, SLC2A5, SLC31A1, SLC35A1, SLC39A14, SLC39A6, SLC39A8, SLC3A2, SLC5A6, SLC7A1, SLC7A5, SLC7A6, SLITRK5, SMAD1, SMAD2, SMAD5, SMARCA4, SMC1A, SMC2, SMC3, SMC4, SMC5, SMNDC1, SNAPC1, SNRNP40, SNRPA, SNRPA1, SNRPB, SNRPB2, SNRPD1, SNRPE, SNRPG, SNUPN, SOD1, SOD2, SORBS2, SORL1, SP3, SPAG5, SPC25, SPRED2, SPTLC1, SPTSSA, SQLE, SREK1, SRGAP2, SRI, SRM, SRP54, SRP72, SRP9, SRPK1, SRSF1, SRSF10, SRSF11, SRSF2, SRSF3, SS18, SSB, SSBP1, SSBP2, SSR1, SSRP1, ST14, ST3GAL6, STAG1, STAM2, STAU2, STIP1, STK3, STK39, STMN1, STOML2, STRAP, STT3A, STXBP1, SUCLA2, SUMO1, SUPV3L1, SUZ12, SYNCRIP, SYNGR3, SYT11, TAF12, TAF4B, TAF5, TAF9, TARS1, TBC1D1, TBC1D4, TBCA, TBL2, TBPL1, TCEA1, TCERG1, TCF3, TCP1, TDG, TDP2, TFAM, TFDP1, TFDP2, TFRC, THAP12, THUMPD1, TIAM1, TIMM17A, TIMM8A, TJP2, TK1, TKT, TM9SF4, TMED5, TMED7, TMEM11, TMEM183A, TMEM184B, TMEM243, TMEM97, TMPO, TMX1, TNPO1, TNPO3, TOE1, TOMM20, TOMM34, TOMM40, TOMM70, TOP1, TOP2A, TOPBP1, TP63, TPGS2, TPI1, TPX2, TRA2A, TRA2B, TRAF4, TRAM2, TRAP1, TRD, TRIAP1, TRIM14, TRIM37, TRIP13, TTK, TUBA1A, TUBA4A, TUBB3, TUBG1, TUFM, TWF1, TXN, TXNDC9, TXNL1, TXNL4A, TXNRD1, TYMS, UAP1, UBA2, UBAP2L, UBE2C, UBE2G1, UBE2J1, UBE2K, UBE2L3, UBE2M, UBE2N, UBE2S, UBR5, UCHL1, UCHL3, UCK2, UFD1, UFL1, UMPS, UNG, UQCRC1, UQCRFS1, UQCRH, UROS, USP1, USP13, UTP18, UTP20, UTP3, VAMP1, VBP1, VDAC1, VDAC2, VDAC3, VEGFA, VGLL4, VRK1, VTI1B, WARS1, WASF1, WDHD1, WDR18, WDR43, WDR77, WEE1, WWC1, XBP1, XPA, XPO1, XPOT, XRCC5, YARS1, YBX3, YKT6, YWHAE, YWHAQ, ZMIZ1, ZMPSTE24, ZNF146, ZNF207, ZNF267, ZNF318, ZNF593, ZNF804A, ZNRD2, ZPR1, ZWINT, ZZZ3
